Paper: PMC11725581
Source: Rummagene, which extracts columns of genes from supplementary tables. Genes are given as human symbols even where the study used another organism, and not in the table's order.

Column: 41420_2024_2281_MOESM2_ESM.docx-0-Primer_Name
Genes (9): POU5F1, SCGN, CHGB, HMGA2, IGF2BP1, SYP, ALDH1A2, CHGA, ID4
